Paper: PMC6647487
Source: Rummagene, which extracts columns of genes from supplementary tables. Genes are given as human symbols even where the study used another organism, and not in the table's order.

Column: 431_2019_3379_MOESM2_ESM.docx-0-Gene
Caption: children with an established etiology, the cause was most frequently genetic (n = 87, **3**)  (DOCX 20 kb)
Genes (26): CHD7, COL11A2, COL4A5, COL9A2, EYA4, GJB2, GPSM2, IDS, LOXHD1, MAF, MYO6, MYO7A, OTOA, OTOF, OTOG, PAX3, SLC26A4, SLC52A2, SMPD1, SOX10, STRC, TMC1, TMPRSS3, TRIOBP, USH2A, ZBTB20

Column: 431_2019_Article_3379.nxml--Syndrome_disease
Caption: confirmed genetic cause (n = 87) for SNHL, 47% presented with syndromic etiology and 5**3**  Genetic causes confirmed by DNA analysis or metabolic screening tests6DFNB1*BSND7TMPRSS3OTOFSTRCUSH1COTOATRIOBPDFNA1GJB2/6MYH14EYA4MYO6Brown-Vialetto-Van Laere syndromeGPSM2SLITRK6IDUASMPD1SLC26A4MYO7A, USH2APOMT1Ayme-Gripp syndromeCHD7ZBTB20COL9A1PAX3, SOX10Velo-cardio-facial syndrome–Alport syndromeIDSX(q21)
Genes (21): CHD7, COL9A1, DIAPH1, EYA4, GJB2, GPSM2, IDS, IDUA, MYH14, MYO6, OTOA, OTOF, POMT1, SLC26A4, SLITRK6, SMPD1, STRC, TMPRSS3, TRIOBP, USH1C, ZBTB20
